Gene lists read by software from the paper's tables and supplementary files (Rummagene). Names were converted to human gene symbols, whatever the organism studied; row order is not kept.

Genes (80): ADNP, ALB, ANG, AOC1, AOC2, AOC3, APOA4, ATOX1, ATP13A2, ATP7A, ATP7B, CCS, COA6, COMMD1, COX11, COX17, COX19, CP, CUTA, CUTC, DBH, DCT, F5, F8, FKBP4, GPC1, HAMP, HEPH, HEPHL1, IL1A, LACC1, LOX, LOXL1, LOXL2, LOXL3, LOXL4, MMGT1, MOXD1, MT-CO1, MT-CO2, MT1A, MT1B, MT1E, MT1F, MT1G, MT1H, MT1HL1, MT1M, MT1X, MT2A, MT3, MT4, MUC2, OR5AR1, P2RX4, PAM, PARK7, PRND, PRNP, RNF7, S100A12, S100A13, S100A5, SCO1, SCO2, SLC11A2, SLC31A1, SLC31A2, SNAI3, SNCA, SNCB, SNCG, SOD1, SOD3, STEAP2, STEAP3, STEAP4, SUMF1, TP53, TYR
Column: jcav15p2659s2.xlsx-table_S1-ACR

Paper: PMC10988321
